Paper: PMC7067901
Source: Rummagene, which extracts columns of genes from supplementary tables. Genes are given as human symbols even where the study used another organism, and not in the table's order.

Column: Table_1.XLSX-Promoters_Families_1-3-Gene; Table_1.XLSX-Promoters_Families_1-3-GENE
Caption: prioritized based on their CADD score >10 and their localization in known regulatory regions (**Supplementary Table 1**)  Click here for additional data file
Genes (13): ABHD16A BROX DUSP22 F11 GNB2 HUWE1 MARCHF10 PHC2 PNKD RCN1 SLMAP TP53INP1 ZC2HC1A

Column: Table_1.XLSX-3_UTRs_Families_1-3-Gene
Caption: prioritized based on their CADD score >10 and their localization in known regulatory regions (**Supplementary Table 1**)  Click here for additional data file
Genes (56): AJUBA ARHGAP44 ATAD1 C6orf62 CDH2 CELF1 CELF2 CEP120 CHTF8 CILK1 CNTN2 CSRNP3 DLX4 DPP4 EPHX4 FAM135B FAM222B FCSK FOXQ1 FUBP1 GDF6 GPR88 GRIA3 HMGN4 IGSF9 IQGAP1 IRF6 KBTBD8 KCNK10 KLF7 LPP LRP6 MAPKAP1 MARCKS MYLIP N4BP3 NAPB NCAM1 NPR3 NTM PANK1 PCDH19 PHF20L1 PTP4A1 RCC2 RD3L RTF1 SEPTIN6 SLC24A4 SNTB2 SNX1 STK17B STRBP TUBE1 UGCG ZNRD2

Column: fbioe-08-00179.nxml--Gene
Caption: the HL genes, with 7 coming from family I and 18 from family III (**Table 4**)  Variants corresponding to genes intersecting with the list of 2,383 high-risk HL genes from a study by Rotunno et al. (2016)Gene symbolABHD16AC6orf62CEP120EDEM1EIF4G3EPB41L2EXTL3FAM35AFUKHLTFLPPLRP6LTBP2MAPKAP1MARCH10MYO18ANCAM1NIPBLPHC2RCN1SBF2SLMAPSZT2
Genes (9): EIF4G3 HLTF ITPRID1 LPP NPAP1 SEC16B SHLD2 VPS33B WDR64

Column: fbioe-08-00179.nxml--HL_gene
Genes (9): BCL6 DICER1 EZR FUBP1 LPP NCOA2 PTCH1 RAD51D SEPTIN6

Column: fbioe-08-00179.nxml--HL_variants_from_Rotunno_et_al_2016
Genes (23): ABHD16A C6orf62 CEP120 EDEM1 EIF4G3 EPB41L2 EXTL3 FCSK HLTF LPP LRP6 LTBP2 MAPKAP1 MARCHF10 MYO18A NCAM1 NIPBL PHC2 RCN1 SBF2 SHLD2 SLMAP SZT2
